Source: Rummagene, which extracts columns of genes from supplementary tables. Genes are given as human symbols even where the study used another organism, and not in the table's order.

Genes (5): SPP1, CSF2, CSF1, LIF, TNF
Column: mmc1.docx-1-Gene
Caption: Multimedia component 1

Genes (37): FFAR4, KCNC1, COX6B2, C1QTNF4, PRR29, TBXAS1, TMEM119, SPAAR, KLKB1, SLC14A2, GPBAR1, SLFN13, GJB6, COL1A2, GPNMB, VIT, COLEC12, CHST9, TNFRSF13C, SYN2, PDGFRB, COL5A1, IYD, MAP6, KIF12, SYNPO, PIPOX, PRSS27, AMDHD1, DACH2, CHRNB2, MYADML2, CORIN, CD248, TMOD4, CFAP206, ZNF385C
Column: mmc1.docx-2-COL6A3
Caption: Multimedia component 1

Genes (37): SLC26A4, WNT5A, TRIM67, IHO1, STON1, NTN3, IL4R, RAI2, TMEM40, EDAR, GCOM1, TNFSF11, CCDC183, CLDN5, SGK2, ZCWPW1, GNG13, TPRG1, GALNT15, ABI3BP, CD247, CD38, RAG1, KLHDC1, NR2E3, AQP1, CCDC80, GJA5, PIWIL4, PPFIA4, PTPRQ, CMPK2, CORT, NPIPB9, TMEM151A, DSG3, CFB
Column: mmc1.docx-2-GJC2
Caption: Multimedia component 1

Genes (35): CHKB, NKD2, SCARF1, SPMIP5, PRR18, ANKRD22, PCDH12, CCDC144A, COL3A1, ASAH2B, TEKTIP1, CRYBB3, DAB2, HMX2, FAM53A, SFXN5, IGSF23, PTGES, CALCB, LOC728392, BHMT, HYAL4, HSPA6, KIF26A, PLPPR3, KRT75, CPZ, ROBO3, GGN, TRIM9, RBP5, TMEM278, CMTM1, COL4A6, MYOM2
Column: mmc1.docx-2-FSIP1
Caption: Multimedia component 1

Genes (37): POM121L2, GPER1, SERINC4, VWA5B2, SIM1, CSF1, FBXL8, RPP25, MFAP4, KCNMB2, GOLGA8R, SSTR2, CDK18, TLX2, SYPL2, PRAP1, TRPM6, TUBA3D, STX11, CCDC116, CFAP74, CEL, HHIP, THSD1, PLEKHA6, CCDC62, RPL21, CEBPA, ACHE, TMPRSS3, GRPR, VSTM4, KIAA1755, RNF223, MAFA, IL11, DNAJC12
Column: mmc1.docx-2-USP32P1
Caption: Multimedia component 1

Genes (35): PPM1J, DIRAS2, EDIL3, GGT1, SERPINF2, TVP23C-CDRT4, GREM1, MLXIPL, CALHM2, TMEFF1, CEND1, REM2, PILRB, ADAMTS6, IGFN1, PTPRR, ADRA2B, DNAH1, SP8, FUT3, TNFSF9, SCUBE2, HOXA13, EDN2, VMO1, ITPRIPL1, APLF, MYLK2, CENPS-CORT, DNAAF4, GJC1, PPP4R4, SYNDIG1, PTGDS, GPR156
Column: mmc1.docx-2-PCDHB18P
Caption: Multimedia component 1

Genes (35): KCTD15, AFP, SYCP2L, USP27X, MAP4K1, CSF2, CPLX3, CDKL3, PI3, SPRED3, LAMA4, ATG16L2, EFNA2, TNNI3, COL11A1, VIM, KLF15, CHADL, TP53I11, FOXD4L5, WNT2B, PLPPR1, NOVA1, TNF, PLAC1, SCN4A, CA11, LEMD1, ZNF114, BCL6B, CGA, SERPINA5, TIMP4, FOXO4, PRSS1
Column: mmc1.docx-2-MAGI2
Caption: Multimedia component 1

Genes (42): DES, SYT17, IL23A, FABP3, S1PR5, C17orf67, PRRT1, CIART, STARD9, CCDC74A, CTAGE8, PRR19, GRIN3A, ADM, CCL5, P2RY11, DAPP1, PIK3CD, HMOX1, LRTM3, FBXW10B, DCLK3, FCGBP, VGLL3, MLPH, CALB1, BCAN, GRK4, JPH2, TNFRSF11B, LDLRAD4, KCNAB3, KRT13, FBLL1, ENGASE, ZC3H12B, USP44, CEP19, GOLGA6L10, KREMEN2, TMEM106A, GAP43
Column: mmc1.docx-2-NCMAP
Caption: Multimedia component 1

Genes (45): H4C5, N4BP3, MAML3, HKDC1, SLC4A8, SPP1, GEM, PCDHGB3, CIB2, GCNT3, WIPF1, TGFB1I1, ABCC2, THBS3, CFAP53, IFT54, EBF4, MAPT, RAB9B, ICAM1, CILP2, FAM24B, KCNT2, SYNGR1, ITGA2B, APCDD1, NTNG1, TRDMT1, CERS1, SS18L1, TLE4, SPATA2L, MAPRE3, INHBE, CACNA1G, FAM184A, GNAZ, PGF, KCNJ8, DLX1, TTPA, NBPF12, OSR2, COL8A2, B3GNT8
Column: mmc1.docx-2-HCN3
Caption: Multimedia component 1

Genes (47): BHLHE41, U2AF1L4, SLCO4A1, DNAJC6, ZNF517, GJB3, AXL, KYAT1, EN2, ZSWIM9, IRF1, LOXL1, LZTS3, CYP2J2, OLFML2A, HHLA2, SMIM24, CCKBR, NDUFB1, CSRNP1, MINDY1, DACT3, KLF7, UPK3BL1, NES, ITGA7, BCAS4, JHY, CHST2, KIF5C, MEX3B, FGF11, COL1A1, EPAS1, GMPR, RINL, FAM20C, CAMKK1, FBP1, LYSMD2, CASKIN1, FNDC4, PLCD4, OAF, SLC44A3, RNASE4, ANKDD1A
Column: mmc1.docx-2-PTCHD4
Caption: Multimedia component 1

Genes (39): RIMS3, CELF4, HSD17B14, ABTB1, GPR3, ING4, BEND6, ZBTB18, KCNC3, ARHGAP22, BMAL1, CA2, MT2A, ENO2, SLC68A1, LYPD3, CSMD1, GDF11, LIN37, ZNF497, DNAH10, HOXA3, OSBPL5, RPS29, PACSIN1, PELI2, FAM222A, IGFBP7, PMEPA1, SEC16B, PRSS22, ITGAE, MAP1A, LIF, DGKA, ATOH8, ENTREP2, SGF29, MAST1
Column: mmc1.docx-2-FBXO17
Caption: Multimedia component 1

Genes (36): SCNN1D, POPDC2, LIPH, MAGEA8, PROZ, ADAMTS8, CBLN1, EFCC1, CERKL, H3-3A, FES, ZNF556, STMND1, PRRX2, NPFFR1, C5orf46, C1orf162, TP53AIP1, PLIN1, MUC19, SYBU, WDR86, SPACA4, ISLR, SLC28A3, ASMTL, HSPB8, H4C1, PLK5, STPG3, H1-5, PPEF1, MAP1LC3A, EFEMP1, EXOC3L1, C14orf39
Column: mmc1.docx-3-BEST4
Caption: Multimedia component 1

Genes (32): PROK1, DPYSL4, GRM1, KCP, FAM81A, TAS2R31, TMEM191C, NUDT7, KRABD2, RASSF10, TRPC6, CRYGN, ENPEP, ZNF679, MEFV, KCNT1, FOXD4L6, RGS7BP, SCN1A, DNAH5, GARIN1B, GAL3ST2, ZNF578, KLHL33, EDA2R, PVRIG, FLACC1, CRIP1, H3C1, SELENOV, MTUS2, CD302
Column: mmc1.docx-3-SLC5A5
Caption: Multimedia component 1

Genes (45): ANKRD65, PANO1, HEPHL1, LEKR1, TLR6, ALDH3B2, KLHL3, PCDHGB5, ENHO, C2orf92, NIPAL2, PRKG1, RASL10A, INCA1, EPHA4, FAM86B2, AOC3, GRM2, LYPLAL1, DISP2, SMTNL2, KCNJ5, ADGRF3, CYP2D7, CCDC154, CTAG2, RUMY3, ODAM, B3GALT1, DRC2, TTC6, SHC4, PRPH2, ABCG2, KAZALD1, FIGNL2, ZBTB7C, DISC1, DUSP15, ADGRL3, KCNAB2, GBP5, CD160, TEX14, SHC2
Column: mmc1.docx-3-C10orf10
Caption: Multimedia component 1

Genes (47): P2RX5, CFAP69, SLC60A1, GASK1B, LY6G5C, CHST5, PIH1D2, PRKG2, IRAK2, SOX7, TF, TMEM232, CAPN13, ORAI3, CNIH2, RBP2, TMEM91, CFAP119, DUSP2, CCDC169, IFI44L, SUSD4, SGK3, ACOX2, EPHA3, ZNF599, TMEM220, ARHGDIG, ERICH2, GSAP, CFAP157, CYP8B1, ADAMTS14, AQP11, GSTA1, CRPPA, SLC16A6, KCNK7, SLC23A3, MTCP1, NPAS1, MYO3B, LIPT2, PNPLA7, ABCG5, BTBD8, ZNF880
Column: mmc1.docx-3-LOC101060553
Caption: Multimedia component 1

Genes (39): MEGF10, BTC, C11orf65, NOL4, GRIN2B, CILP, CTF1, FLT4, CX3CL1, GPLD1, AMN1, RASGEF1C, CCDC39, GNRH1, IGFALS, H3C2, TLR5, KRT86, SLC25A34, RNF224, MYO7B, ROM1, MBLAC1, IL4I1, NRG1, RCBTB2, SLC66A3, BARHL2, RD3, ZC3H6, ZNF491, CYP2S1, IFI27, CASZ1, CAMK2B, ADRA2C, TLDC2, PIANP, ALPG
Column: mmc1.docx-3-CARNS1
Caption: Multimedia component 1

Genes (45): F2RL2, PEX11G, ZBED1, SLCO5A1, USH1G, TMEM212, ARMCX1, HPN, LRRC37A3, PLA2G4F, SERPINI1, AQP5, ANKAR, AP4S1, FLRT3, GRIA4, RFESD, SAMD13, NBPF14, KLHL1, LYNX1, LRRN4, CFAP210, PCDHGA4, SLC30A2, OSCP1, PCDHA12, CXXC4, CFH, HOXD3, VAV1, C3orf80, ERP27, PTPRM, AKR7L, KCNIP2, C6orf52, AVPR1A, GPR17, NLRC3, ZNF69, DEUP1, MYH7B, TRPV3, SMC1B
Column: mmc1.docx-3-VGF
Caption: Multimedia component 1

Genes (38): MYO15B, CYSRT1, CDHR5, ITIH4, SLC7A7, AMH, KCTD8, DHRS2, ZNF572, ZSCAN18, PIERCE2, RASGRP1, CCDC88B, SHISA2, DNAAF11, ZNF660, ZNF785, ILDR1, SPOCK2, CEMIP, IL27RA, GRAMD2A, NHS, UNC79, MATN3, SMPD3, MAB21L4, KLHL35, H2BC11, VEPH1, PTGS1, KLHDC9, TMEM178A, SP5, TXNIP, LIPT1, OVOL1, PWWP3B
Column: mmc1.docx-3-FNTB
Caption: Multimedia component 1

Genes (45): SERPINA1, TFAP2E, GPR162, TSGA10, FKBP11, HELZ2, CNRIP1, FAHD2B, ALDOC, RFTN1, CCDC24, FBXO4, CPT1B, SUGCT, ENO3, CD96, PCDHGA8, HS6ST3, H2AC17, TBC1D32, ZSWIM5, RALGPS1, PARP12, NPIPB15, CLMN, B3GALT4, CCDC80, DNAH7, TMC5, TSTD1, NDRG1, KCNH2, ESPNL, ZBED2, NECAB1, DUSP1, EFCAB13, TIGD6, ARL17A, DMAC2L, DDX53, AS3MT, GPR75, APOBEC3C, PXDC1
Column: mmc1.docx-3-RASL11A
Caption: Multimedia component 1

Genes (47): CDC14A, STOML1, EPHX2, RETREG1, PLA2G3, ADAMTS18, STK33, CCDC171, TTYH2, ZXDB, LMNTD2, ZNF233, RIBC1, PI15, SPDYE6, KRABD5, LTB4R2, FYB2, CDKL5, SPATA7, IFIT2, BCHE, EPM2A, SLC52A3, GSTZ1, NATD1, REC8, RLN2, PRICKLE2, ZNF350, H2BC21, ANKRD62, SLC24A1, ARRDC4, ZNF844, VCPKMT, ZNF559, BTD, ZNF525, KLHDC7A, ANTKMT, ZNF14, PABIR3, EMC6, CITED2, PCDHB16, RGS2
Column: mmc1.docx-3-CCDC61
Caption: Multimedia component 1

Genes (49): BACH2, VWA2, GPR160, ATL1, KLF9, CPS1, ACTMAP, KLHL30, ZNF624, ZBED5, THBS4, FAM13A, BACC1, FAM3B, PRKCE, FGF12, IL10RB, ZNF586, PDE8B, RBM11, OSBPL7, SNX16, TTLL1, DENND6B, HEXD, ZNF385B, COX7B2, ANKRD26, ANKRD23, WDR17, DUSP8, GSDMD, GAMT, BBS1, TUBGCP5, SDR42E1, C18orf32, BNC2, FRRS1, ZDHHC15, DRAM1, ZNF682, PAQR6, TMEM17, TCEANC, GPR27, NPR1, FMN1, ZFPM1
Column: mmc1.docx-3-ZNF670
Caption: Multimedia component 1

Paper: PMC10558344
